Paper: PMC10753761
Source: Rummagene, which extracts columns of genes from supplementary tables. Genes are given as human symbols even where the study used another organism, and not in the table's order.

Column: fcell-11-1321995.nxml--Related_proteins
Caption: the development of PD, presenting potential opportunities to prevent and treat this neurodegenerative disorder (**Table 1**)  Potential relationship between m6A and Parkinson’s diseaseMETTL3Expression significantly downregulated in the striatum of PD miceInfluences the methylation level of GLRX mRNA and, thus, the IGF2BP2-GLRX pathwayMETTL14Deficiency increases neuronal excitability and striatal sensitivity to DA drugsRBM15RBM15BFTOAffects ATM expression through ATM mRNA stability, and FTO knockdown inhibits ATM expressionInactivation may impair dopamine receptor type 2 (D2R) and type 3 (D3R)-dependent control of neuronal activity and behavioral responsesALKBH5YTHDF1YTHDF2HNRNPGHNRNPCInhibits proliferation and promotes apoptosis in dopaminergic neuronsIGF2BP3IGF2BP2IGF2BP1
Genes (13): ALKBH5, FTO, HNRNPC, IGF2BP1, IGF2BP2, IGF2BP3, METTL14, METTL3, RBM15, RBM15B, RBMX, YTHDF1, YTHDF2
